Paper: PMC11118424 (part 1 of 10)
Source: Rummagene, which extracts columns of genes from supplementary tables. Genes are given as human symbols even where the study used another organism, and not in the table's order.

Column: media-1.xlsx-DAPs-Gene_Name
Genes (2055): A4GALT AAK1 AAMP AASDH ABCA3 ABCB7 ABCC5 ABHD14A ABHD14A-ACY1 ABHD14B ABHD15 ABL2 ABR ABRAXAS1 ABRAXAS2 ACAA2 ACADL ACAP3 ACOX1 ACOX2 ACP6 ACSF2 ACSF3 ACTN2 ACTR3 ACVR1B ACVRL1 ACY1 ADAM11 ADAM28 ADAMTS1 ADAMTS2 ADAP2 ADCY5 ADCYAP1 ADD3 ADGRG1 ADGRV1 ADH5 ADIPOR1 ADPGK ADPRH ADRA2A ADRB2 ADSL AEBP1 AFAP1L1 AGBL4 AGFG2 AGGF1 AGPAT1 AGRN AHI1 AIFM2 AK1 AK6 AKAIN1 AKAP6 AKAP8L AKNA AKR1B1 AKR1C1 ALDH1L1 ALDH1L2 ALDH4A1 ALDH6A1 ALG1 ALK ALPL ALYREF AMACR AMBRA1 AMD1 AMFR AMPD2 AMT ANK1 ANKRD10 ANKRD11 ANKRD24 ANKRD34C ANKRD36C ANKRD45 ANKRD65 ANKZF1 ANO6 ANOS1 ANTKMT ANTXR2 ANXA1 ANXA11 ANXA2 AOX1 AP1G2 AP3D1 AP3S1 AP3S2 APAF1 APC2 APCS APOBEC3C APOBEC3F APOBR APOE ARF6 ARFGAP2 ARFGEF1 ARG2 ARHGAP15 ARHGAP20 ARHGAP27 ARHGAP29 ARHGAP31 ARHGAP39 ARHGAP9 ARHGDIA ARHGEF10L ARHGEF11 ARHGEF2 ARHGEF25 ARHGEF26 ARHGEF3 ARHGEF5 ARID1B ARL11 ARL6IP1 ARMC7 ARMCX1 ARPP19 ARRB1 ARSK AS3MT ASAP1 ASAP2 ASB3 ASB6 ASH1L ASMTL ASNSD1 ASPH ASRGL1 ATF2 ATG2A ATG2B ATG9A ATMIN ATP11C ATP13A4 ATP1B3 ATP8B2 ATPAF2 ATRAID ATXN2 ATXN2L AZGP1 AZI2 AZIN2 B3GALT1 B3GAT1 B3GAT3 B4GALT1 B4GALT2 B4GALT3 BAALC BABAM1 BAG3 BAIAP2L2 BBOX1 BBS5 BBS7 BCAP29 BCAT1 BCCIP BCDIN3D BCL2 BCL2L2 BCO1 BCO2 BDH2 BDNF BECN1 BEND5 BEX4 BIRC2 BIVM BLOC1S1 BLOC1S4 BLTP1 BLVRA BLVRB BMAL1 BMP3 BMPER BMPR1A BMPR1B BMS1 BOD1 BOP1 BRAF BRD2 BRD9 BRSK1 BRSK2 BRWD1 BTBD7 BTN2A1 C11orf68 C15orf40 C15orf61 C19orf38 C1QA C1QB C1R C1S C2 C3 C3AR1 C3orf80 C4A C4B C4BPA C4BPB C4orf36 C5 C6 C6orf47 C8A C8B C8G C9 CA12 CA13 CA3 CA8 CABIN1 CACHD1 CADM2 CADM3 CALR CAMK4 CAMKK2 CAMSAP1 CAP2 CAPG CAPN2 CAPS CARD8 CARMIL1 CASD1 CASP2 CASP4 CASP8 CASTOR2 CBARP CBFA2T3 CBL CBLN4 CBS CC2D1A CCDC102A CCDC106 CCDC126 CCDC152 CCDC159 CCDC181 CCDC22 CCDC28B CCDC3 CCDC50 CCDC59 CCDC6 CCDC69 CCDC85B CCDC93 CCK CCN2 CCNDBP1 CCNYL1 CCR1 CCT8 CD109 CD14 CD163 CD180 CD200 CD209 CD33 CD34 CD36 CD40 CD46 CD58 CD81 CD84 CD86 CDADC1 CDC14A CDC42BPA CDC42EP3 CDIPT CDK12 CDK2 CDK5R2 CDKAL1 CDR2 CEACAM1 CEBPD CEBPG CEMIP CEMIP2 CEND1 CEP112 CEP128 CEP135 CEP170B CEP19 CEP250 CEP63 CEP89 CERS1 CFAP210 CFAP418 CFAP52 CFAP74 CFAP99 CFH CFHR1 CFHR2 CFHR5 CFP CHCHD1 CHCHD2 CHCHD5 CHGA CHKB CHLSN CHM CHML CHMP1A CHRDL1 CHRM2 CHRNB2 CHST11 CHST12 CHST3 CHST6 CHTF8 CIAO2A CISD2 CKAP4 CLBA1 CLCN3 CLCN4 CLCN5 CLCN6 CLCN7 CLCNKB CLEC11A CLIC1 CLIC2 CLIP3 CLNS1A CLOCK CLPP CLPX CLU CMBL CMC4 CNEP1R1 CNGA3 CNTN1 COA1 COA7 COL15A1 COL19A1 COL25A1 COL26A1 COL4A1 COL4A2 COL4A3 COL4A4 COLGALT1 COMMD5 COMMD7 COMMD9 COPB2 COPRS CORO6 COX19 COXFA4L3 CP CPN1 CPN2 CPNE9 CPS1 CPXM2 CRABP1 CRABP2 CRACDL CRACR2A CREBL2 CREBZF CRH CRIM1 CRIP1 CRP CRYBB1 CRYGS CSNK1A1 CSNK1D CSNK1E CSNK1G2 CSTA CSTB CTDNEP1 CTDSPL CTHRC1 CTNNAL1 CTNNBIP1 CTSA CTSC CTSG CTSS CTSZ CWC27 CXCL14 CXCL16 CYB5B CYB5D1 CYB5R3 CYP20A1 CYP2J2 CYP2S1 CYP4F11 CYP4F12 CYRIA CYS1 CYTH2 DAB2 DAG1 DAGLB DAP3 DARS1 DBI DBT DCAF13 DCDC2 DCN DCTPP1 DDOST DDR2 DDX17 DDX25 DDX51 DDX52 DENND1A DENND6B DERL1 DERL2 DFFB DGCR2 DGCR6 DGKG DGKH DGLUCY DHPS DHRS13 DHRS3 DHRS7B DIDO1 DKK2 DLG1 DLK2 DMAC2 DMAP1 DMGDH DMPK DMTN DNAAF2 DNAAF9 DNAH9 DNAJB12 DNAJC12 DNAJC2 DNAJC27 DNAJC6 DNASE2 DNM3 DNTTIP2 DOC2B DOCK3 DOCK6 DOK1 DOLK DPH2 DPM1 DPY19L2 DPY19L3 DPYD DPYSL2 DRC4 DRD1 DRG1 DTX4 DUS2 DUSP11 DUSP12 DUSP3 DUSP7 DUSP9 DXO DYNC2I1 DYNC2I2 DYNLT2B DZIP1 EBP ECE1 ECHDC2 ECHS1 ECI1 ECM2 EDNRB EEA1 EEF1D EEF2K EEFSEC EEPD1 EFCAB7 EFNA4 EFR3A EGFR EHBP1 EHBP1L1 EHHADH EI24 EIF1AD EIF2B2 EIF2B4 EIF2B5 EIF3C EIF3H EIF3I EIF3L EIF4A1 ELK1 ELMOD3 ELOC ELP3 EMC1 EMC2 EMC4 EMC7 EMC9 EMILIN1 EMILIN3 EMP3 EMX1 EMX2 ENKD1 ENO1 ENPP1 ENSA ENTPD2 EPB41 EPB41L3 EPB41L5 EPHA2 EPHB4 EPHX1 EPHX4 EPN1 EPS8 ERAL1 ERBIN ERCC2 ERCC3 ERCC6 ERCC8 ERG28 ERICH1 ERLEC1 ESAM ESD ESS2 ETHE1 EVA1C EVI5L EVL EXD2 EXT2 EZH2 F10 F11 F11R F13A1 F2 F3 F9 FABP6 FABP7 FADD FADS3 FAH FAM110C FAM120A FAM13A FAM151B FAM168A FAM193A FAM199X FAM204A FAM229B FAM3A FAM89A FAM91A1 FARP1 FASTKD3 FASTKD4 FAT1 FAXC FBL FBP1 FBXL16 FBXL18 FBXL2 FBXO10 FBXO11 FBXO2 FBXO21 FBXO30 FBXO6 FBXO9 FCGR1A FCGR2A FCN1 FERMT3 FGD4 FGFBP3 FGGY FGL1 FGL2 FHOD1 FILIP1 FJX1 FLNA FLT1 FLVCR1 FMO5 FNDC10 FOLR2 FOXG1 FOXK2 FOXRED1 FRMD3 FRMPD1 FRZB FSTL1 FUOM FZD7 G6PC3 GAB2 GAL GAL3ST4 GALE GALM GALNT1 GANAB GAP43 GAR1 GAREM2 GAS7 GASK1B GATD1 GBA1 GC GCC2 GCDH GCHFR GCSH GDF10 GET3 GET4 GFRA1 GFRA2 GGA3 GGNBP2 GGT5 GID4 GID8 GIMAP1-GIMAP5 GIT2 GK2 GLA GLB1 GLCCI1 GLIPR1 GLO1 GLRA1 GMFG GMIP GMPPB GNAI1 GNAI2 GNAI3 GNL1 GOLGA8N GOLGA8R GORASP1 GPC5 GPHRA GPNMB GPR151 GPR180 GPR21 GPR84 GPT GRAMD1A GRAMD1C GRB10 GREM2 GRIP2 GRK5 GRSF1 GSAP GSK3A GSK3B GSKIP GSPT2 GSR GSTA3 GSTM2 GTF2H1 GTPBP10 GUCY1A1 GUK1 GYG1 GYG2 GYPC HACD3 HACL1 HACL2 HAUS3 HBA1 HBB HBD HCN1 HDAC5 HDAC9 HDLBP HEATR1 HEATR3 HEBP2 HECA HECW1 HECW2 HELZ2 HENMT1 HERC2 HERPUD2 HEXIM2 HGF HGS HGSNAT HHIPL1 HID1 HIPK1 HIPK2 HIVEP1 HIVEP2 HIVEP3 HLA-DPA1 HLA-DRA HLA-DRB1 HLF HM13 HMBOX1 HMCES HMGA1 HMGCS1 HMGN1 HMGN5 HNRNPH3 HNRNPR HOMEZ HP HPGDS HPR HRAS HRG HS6ST3 HSD17B14 HSPB1 HSPB2 HSPB8 HSPG2 HTATSF1 HTR1B HTR5A HTRA1 HTRA2 HVCN1 IBTK ICA1 ICA1L ICAM1 ICAM2 ICAM3 ICE1 ICMT IFI30 IFIH1 IFRD1 IFT140 IFT25 IFTAP IGBP1 IGF1 IGF2 IGFBP3 IGFBP6 IGH IGSF8 IKBKB IL17D IL17RB IL17RC IL1RAPL2 IL33 IL4I1 ILK IMPA1 INKA2 INO80B INPP5F IP6K2 IPCEF1 IQGAP2 IQSEC1 IQSEC3 IRAG1 IRAK2 IRAK4 IRF2BPL IRGQ ISG15 ISYNA1 ITGA1 ITGA2B ITGA3 ITGA5 ITGA6 ITGA7 ITGA8 ITGAL ITGAV ITGB3 ITGB5 ITGB8 ITIH4 ITM2C ITPR2 ITPR3 ITPRID2 ITSN2 JCAD JDP2 JMJD6 JMY KANK2 KATNAL1 KAZN KBTBD3 KCNB2 KCNC2 KCNC4 KCNF1 KCNH1 KCNH7 KCNIP3 KCNK9 KCNMB4 KCNV1 KCTD12 KCTD13 KCTD20 KCTD5 KDELR1 KDM3A KDM4A KDM5D KIAA0232 KIAA1191 KIDINS220 KIF17 KIF26B KIT KITLG KLHL14 KLHL2 KLHL26 KLHL3 KLHL8 KMT5B KPNA3 KPNA4 KPNB1 KRAS KREMEN1 KRI1 KRT80 KRTCAP2 KSR2 KYAT3 LAGE3 LAIR1 LAMA1 LAMB2 LANCL2 LAPTM4A LARP1 LARP1B LARP4B LARP7 LBH LBP LCN2 LDLRAD4 LDOC1 LFNG LGALS3 LIMS1 LIMS2 LIN37 LIN9 LINGO3 LMAN2 LMCD1 LMO2 LNP1 LPGAT1 LPIN1 LPL LPP LRG1 LRP4 LRRC25 LRRC3B LRRC45 LRRC4B LRRC75A LSM12 LSP1 LTA4H LTAP1 LTF LUC7L LURAP1 LY6E LYRM2 LYVE1 LZTFL1 LZTR1 MACF1 MACROD1 MACROH2A1 MACROH2A2 MAFG MAGEE1 MAN1C1 MAN2A2 MAOA MAOB MAP1LC3A MAP2K3 MAP2K4 MAP2K5 MAP2K6 MAP3K10 MAP3K20 MAP3K6 MAP3K7 MAP3K9 MAP4K3 MAP6 MAP7D1 MAPDA MAPK1IP1L MAPK3 MAPK8IP3 MAPKAP1 MAPRE3 MAPT MARCHF2 MARS2 MAS1 MAST1 MAST2 MAST4 MATN3 MB21D2 MBD1 MBIP MBNL1 MCF2L MCL1 MCRIP1 MCTP1 MCTP2 MDFIC MDGA1 MDK MDN1 MED15 MED31 MED8 MEGF6 MEGF9 MELTF MEN1 MET METAP1D METRN METTL15 METTL23 METTL9 MFAP3 MFAP3L MFN1 MFSD8 MGARP MGAT5 MGST2 MICALL2 MID2 MIEF1 MIGA1 MITD1 MKLN1 MKRN1 MKRN3 MLC1 MLIP MLLT3 MMP14 MMP24 MMP28 MNS1 MOB1A MOB3A MORC3 MPND MPP3 MPPED2 MRFAP1 MRPL16 MRPL19 MRPL22 MRPL23 MRPL24 MRPL3 MRPL30 MRPL33 MRPL46 MRPL47 MRPS10 MRPS11 MRPS15 MRPS16 MRPS18B MRPS24 MRPS25 MRPS28 MRPS7 MRPS9 MSANTD3 MSI1 MSR1 MSRB2 MT2A MTCL3 MTCP1 MTHFD1 MTMR11 MTMR6 MTMR7 MTPAP MTRR MTTP MUC1 MYCBP2 MYD88 MYH7B MYO3B MYO5A MYO9A MYSM1 N4BP3 NAF1 NAGK NAP1L2 NAP1L3 NAPG NAXE NBEAL2 NBPF10 NCALD NCAPH2 NCCRP1 NCDN NCKIPSD NCSTN NDFIP1 NDP NDRG2 NDRG4 NDST2 NDUFB3 NECAB1 NEK6 NELL2 NEMP1 NEXMIF NF1 NFATC2IP NGEF NHEJ1 NHSL1 NHSL3 NIBAN1 NIBAN2 NLE1 NLGN4Y NMD3 NME5 NOA1 NOCT NOG NOL6 NOL7 NOP10 NOP14 NOP56 NOS3 NOTCH3 NPEPPS NPL NPNT NPTX2 NPY NR1D1 NR2C1 NR2E1 NRAS NRBF2 NRBP1 NRDC NRG1 NRIP1 NRN1 NSA2 NSUN3 NT5C1A NT5C3B NTN1 NTN3 NUBP1 NUDT14 NUMB NUP37 NUP43 NUS1 NXN NXPH1 NXPH2 NXT1 NYNRIN OBI1 OCIAD1 OCLN ODAD4 ODF2 ODF2L OGA OGFR OGN OLFM1 OLFM2 OLFM3 OLFM4 OLFML3 OPRK1 OPTN OSBPL3 OSBPL7 OSTM1 OTUB1 OXR1 PABIR2 PAFAH1B1 PAFAH1B3 PAFAH2 PAGR1 PAIP2 PAK1 PAK3 PALLD PALM3 PAMR1 PANK3 PAPOLG PARK7 PARN PARVA PARVG PASK PATJ PBLD PBXIP1 PCBD1 PCDH15 PCDH9 PCDHA11 PCDHAC2 PCDHGA11 PCDHGB1 PCDHGB7 PCDHGC5 PCGF1 PCM1 PCSK1 PCSK1N PCYOX1 PCYOX1L PCYT1B PDCD10 PDCD7 PDE12 PDE4A PDE4D PDE4DIP PDE5A PDGFC PDGFD PDGFRB PDLIM4 PDZD2 PDZK1 PEF1 PEG10 PELI1 PELI2 PELO PENK PEPD PER1 PFDN2 PGAP6 PGBD5 PGM1 PGM2 PGPEP1 PGS1 PHACTR1 PHC1 PHF21A PHF6 PHKA2 PHKG1 PHLDA1 PHYHIPL PI4K2A PI4KB PIAS3 PIEZO1 PIGK PIGM PIGT PIGX PIH1D1 PIK3R2 PINK1 PIP5KL1 PIRT PITHD1 PITPNM1 PJA2 PKP1 PLA1A PLAA PLAUR PLBD1 PLBD2 PLCB1 PLCB4 PLCD1 PLCD3 PLCE1 PLCXD2 PLD5 PLD6 PLEC PLEK PLEKHH3 PLOD1 PLPBP PLPP1 PLPP3 PLSCR1 PLSCR4 PLTP PLXDC1 PLXNB1 PNMT PNPLA6 PNPO POFUT2 POLD2 POLL POLR1F POLR2I POLRMT POMZP3 PON1 PON3 POP4 PORCN PPBP PPEF1 PPIL2 PPIP5K2 PPM1E PPP1CA PPP1CB PPP1R12A PPP1R14B PPP1R14C PPP1R2 PPP1R3C PPP1R7 PPP2CA PPP2CB PPP2R1A PPP2R2B PPP2R2C PPP2R2D PPP2R3A PPP2R5B PPP2R5C PPP2R5D PPP4C PPP5C PPP6R2 PRAG1 PRAM1 PRDX6 PREP PRKAB1 PRKAB2 PRKCA PRKCD PRKCE PRKCH PRKCI PRKD1 PRKD3 PRKG1 PRKRA PRMT5 PROCR PROS1 PRP4K PRPF18 PRPF38B PRR16 PRR5 PRRT2 PRXL2C PSD2 PSD4 PSEN1 PSMA3 PSMA4 PSMA7 PSMB1 PSMB2 PSMB4 PSMB6 PSMB8 PSMB9 PSMG2 PSTPIP1 PTCD2 PTCHD1 PTEN PTGR1 PTGR3 PTK2 PTK2B PTN PTPN21 PTPRB PTPRF PTRHD1 PTX3 PUDP PUS1 PWWP3B PXDC1 PYGB PYGL QKI QSOX1 R3HDM1 R3HDM2 RAB11B RAB20 RAB29 RAB32 RAB3GAP1 RAB3GAP2 RAB6A RAB6B RABEP1 RABGAP1 RAD54L2 RAI1 RALGAPA2 RAMAC RANBP3L RAP1GAP RAPGEF1 RAPGEF3 RARRES2 RASA1 RASA2 RASAL2 RASGRF1 RASIP1 RASSF8 RAVER1 RBIS RBKS RBM10 RBM33 RBM4 RBM47 RBM4B RBM5 RBMS3 RBPMS RC3H1 RCBTB2 RCN3 RCSD1 RDH10 RELB RELL1 REM1 REM2 RESF1 RET RETN RETREG2 REXO1 REXO2 RGCC RGL2 RGMA RGPD3 RGPD5 RGS20 RGS4 RHCE RHPN1 RHPN2 RIC1 RIGI RIMKLB RIN2 RIOK1 RIPK2 RLIG1 RMDN3 RNF113A RNF128 RNF14 RNF141 RNF145 RNF146 RNF149 RNF180 RNF185 RNF19B RNF208 RNF214 RNF220 RNMT RNPEP RNPS1 ROCK2 RPH3A RPL13 RPL17 RPN1 RPN2 RPP25 RPP30 RPRD1B RPS23 RPS27A RPS4Y1 RPS6KA2 RPS6KA3 RPS6KB2 RPS6KC1 RPTOR RPUSD3 RRAD RRAGA RRAGC RRM1 RRP1 RRP1B RSPO2 RSPO3 RSU1 RTBDN RTN1 RTN2 RTN3 RTN4 RUNDC3B RUVBL1 RWDD2A RWDD3 RXFP1 RXRA RXYLT1 RYBP S100A1 S100A10 S100A12 S100A2 S100A3 S100A4 S1PR1 SAA4 SAE1 SAFB2 SALL2 SAMD14 SAMD4A SASH3 SASS6 SAT1 SAT2 SATB2 SBK1 SCAPER SCD SCIN SCN2B SCOC SCPEP1 SCRN1 SCUBE1 SCUBE3 SDC2 SEC11A SEC14L2 SEC14L5 SEC22B SEC24D SEH1L SELENOI SELENOM SEMA3C SEMA6C SENP5 SERGEF SERINC1 SERPINA1 SERPINA3 SERPINA5 SERPINA7 SERPINB2 SERPIND1 SERPINF1 SERPINF2 SERPINH1 SESN1 SETD1A SF1 SFRP1 SFXN5 SGCZ SGTA SGTB SH3BGR SH3BGRL SH3BP1 SH3BP2 SH3RF1 SHD SHE SHISA6 SHROOM2 SIGLEC8 SIK3 SIL1 SIPA1L1 SIPA1L2 SIRPA SIRPB1 SLC12A4 SLC12A7 SLC15A2 SLC16A7 SLC18A3 SLC19A3 SLC1A3 SLC1A7 SLC22A5 SLC23A2 SLC25A16 SLC25A21 SLC25A29 SLC25A33 SLC25A36 SLC25A38 SLC25A48 SLC25A52 SLC25A53 SLC27A1 SLC27A4 SLC27A6 SLC2A12 SLC35A3 SLC35B3 SLC35D3 SLC35E2B SLC36A4 SLC38A1 SLC38A2 SLC38A3 SLC39A1 SLC39A12 SLC39A14 SLC41A1 SLC43A2 SLC43A3 SLC45A4 SLC46A1 SLC4A1 SLC4A11 SLC4A3 SLC4A8 SLC5A3 SLC5A7 SLC67A1 SLC6A1 SLC6A15 SLC7A1 SLC7A2 SLC7A6 SLC7A8 SLC9A9 SLC9D1 SLCO1C1 SLCO4A1 SLFN11 SLIRP SLIT2 SLIT3 SMAD4 SMAP1 SMARCA1 SMG6 SMIM13 SMO SMOC1 SMPD4 SMYD5 SNAP25 SNAPC2 SNAPC3 SNN SNRPA SNUPN SNX13 SNX14 SNX21 SNX33 SOAT1 SOD2 SORCS3 SOWAHC SOX2 SOX5 SP7 SPEN SPINDOC SPINT1 SPON1 SPP1 SPPL2A SPRED3 SPRY2 SPRY4 SPTY2D1 SQOR SQSTM1 SRCAP SREK1 SRF SRI SRPK2 SRR SRXN1 SSC5D SSRP1 SST ST3GAL1 ST3GAL3 ST3GAL4 ST6GAL2 ST8SIA1 STAB1 STAM STARD10 STARD7 STAT2 STAT3 STAT4 STAT6 STEAP3 STEAP4 STIM2 STK17A STK17B STK24 STK33 STMN3 STRAP STRIP2 STRN STX16 STX18 STX5 STX6 STX8 SUGCT SVIL SYF2 SYNDIG1 SYNE2 SYNPO SYNRG SYS1 SYT12 TAB1 TADA2B TAF7 TAFA4 TAGLN3 TAOK1 TAOK3 TAP1 TARS2 TATDN2 TAX1BP1 TBC1D13 TBC1D17 TBC1D22A TBC1D9 TBK1 TBL1X TBXA2R TCAF1 TCF25 TCFL5 TCHP TCIRG1 TCP11L1 TCTN1 TCTN2 TDRD7 TEDC1 TEF TENT2 TEP1 TFB1M TFDP2 TFE3 TGFB2 TGFBI TGFBR3 THAP12 THAP6 THBS1 THSD7A THUMPD1 THY1 TIFA TIMM13 TIMM9 TIMP1 TINAGL1 TIPE2 TIPE3 TIPRL TLE5 TLR2 TLR3 TLR5 TLR7 TMCO4 TMED9 TMEFF2 TMEM101 TMEM115 TMEM120A TMEM121B TMEM127 TMEM147 TMEM169 TMEM175 TMEM178A TMEM259 TMEM33 TMEM47 TMEM50B TMEM62 TMEM63B TMEM67 TMOD2 TMT1A TMT1B TMUB2 TMX4 TNFAIP2 TNIP1 TNS1 TNS2 TOM1L2 TOP3A TOP3B TOR1B TOR4A TP53RK TPCN1 TPP1 TPPP TRAF1 TRAF2 TRAF7 TRAM1L1 TRAPPC1 TRAPPC2 TREM2 TRIL TRIM13 TRIM14 TRIM22 TRIM26 TRIM36 TRIM38 TRIM41 TRIM47 TRIM5 TRIM8 TRIM9 TRIP10 TRIP12 TRMO TRMT10C TRMT2A TRO TRPC4AP TRPM1 TRPM3 TRPM4 TRPM5 TRPS1 TSC2 TSC22D2 TSEN54 TSPAN3 TSPAN4 TSPO TSPYL1 TSR3 TST TTBK1 TTC21B TTC28 TTC3 TTC33 TTC8 TTI1 TTLL11 TTR TUBA1B TUBA4A TUBA8 TUBB1 TUBB2A TUBB2B TUBB3 TUBB8 TUBE1 TUFM TULP4 TXLNB TXLNG TXN2 TXNL1 TXNRD1 TYROBP TYW1B UBA1 UBA5 UBAP2L UBE2A UBE2E1 UBE2H UBE2I UBE3A UBE3B UBE4B UBL7 UBQLN1 UBR2 UBR3 UBXN1 UBXN10 UBXN6 UGDH UIMC1 ULK2 UNC119B UNC93B1 UPF3B UQCC3 UQCC4 UQCR11 UROD USP10 USP20 USP24 USP25 USP27X USP4 USP53 USP7 UTP14C UTP15 UTP3 UXS1 VANGL2 VASP VAV2 VCL VCP VCPIP1 VCPKMT VEGFA VEGFB VGF VKORC1 VOPP1 VPS13A VPS16 VPS18 VPS26A VPS36 VPS37A VPS41 VPS8 VSIG4 VSTM2A VWA1 VWA5A VWC2 WAC WASL WBP2 WDR26 WDR45B WDR46 WDR54 WDR6 WDSUB1 WFS1 WIPF2 WNK2 WNK3 WNT3 WNT5A WNT5B WNT6 WRAP53 WSB2 WTIP XAF1 XPR1 XYLT1 YIPF6 YJU2B YPEL5 YTHDF3 YWHAB ZAP70 ZBED1 ZBTB10 ZBTB33 ZBTB38 ZBTB40 ZBTB7A ZC3H11A ZC3H15 ZC3H7B ZC3HAV1 ZCCHC10 ZDHHC1 ZDHHC5 ZDHHC7 ZFAND2B ZFR ZFTRAF1 ZGPAT ZNF174 ZNF207 ZNF236 ZNF280C ZNF324 ZNF335 ZNF384 ZNF428 ZNF48 ZNF525 ZNF574 ZNF638 ZNF696 ZNF706 ZNF711 ZNF721 ZNF732 ZNF830 ZNHIT1 ZNRD2 ZPR1 ZRANB1 ZSCAN26 ZSWIM8

Column: media-1.xlsx-DAPs-Gene_Name_1
Genes (1766): AAK1 AAMP AARS2 ABCA3 ABCB1 ABCC4 ABCC5 ABHD14B ABHD17B ABHD4 ABI2 ABL1 ABLIM2 ACAD9 ACADL ACAP3 ACE ACHE ACOX2 ACSF3 ACSL1 ACTN1 ACTN2 ACTN4 ACTR3 ADAM10 ADAM11 ADAM17 ADAMTS1 ADCY1 ADCYAP1 ADCYAP1R1 ADGRA1 ADGRB1 ADGRB2 ADGRG1 ADGRL1 ADIRF ADK ADRA1A ADRA2A AFAP1 AFG1L AGBL4 AGFG1 AGK AGRN AHCY AHI1 AHNAK AIF1 AIF1L AJM1 AK1 AKAP8 AKAP8L AKR1C1 AKR1C3 AKR1C4 AKR7A2 ALDH1L1 ALDH1L2 ALDH3B1 ALG5 ALKBH6 ALKBH7 ALPL AMACR AMBP AMD1 AMER3 AMFR AMIGO1 AMOT AMPD2 ANK1 ANK3 ANKRD24 ANKRD34C ANKRD35 ANKRD40 ANKRD45 ANKS1B ANKS6 ANO6 ANOS1 ANP32B ANXA1 ANXA2 ANXA4 ANXA5 AP1AR AP2M1 AP2S1 AP3B2 AP3D1 AP3M2 AP3S1 APBB1IP APCS APEX1 APIP APOB APOBR APOE APOH APOL1 APOO APRT ARAP1 ARAP2 ARC ARFGAP1 ARFGAP2 ARFGAP3 ARG2 ARHGAP17 ARHGAP24 ARHGAP26 ARHGAP39 ARHGAP6 ARHGAP9 ARHGEF11 ARHGEF18 ARHGEF40 ARID2 ARL2BP ARL6IP4 ARNT2 ARPC1B ARPC2 ARPC5 ASAP1 ASAP2 ASB1 ASL ASNSD1 ASPNAT ATCAY ATG13 ATG2A ATG4C ATG7 ATG9A ATL2 ATL3 ATM ATP1B3 ATP2B2 ATP5F1A ATP5MG ATP5PD ATP5PF ATP6V0A1 ATP8A1 ATXN1L ATXN2L AVEN AVL9 BAALC BACE1 BAG5 BAIAP2 BASP1 BAZ2B BBOX1 BBS2 BBS5 BBS7 BBS9 BCAP29 BCAS2 BCHE BDH2 BECN1 BIRC2 BLTP3A BLVRA BLVRB BMAL1 BMP2K BMPER BNIP3 BOLA2 BOLA3 BPGM BRAP BRD2 BRD9 BRINP2 BSG BSN BTBD1 BTK BUB3 BZW1 C15orf40 C1GALT1C1 C1QL1 C1QTNF5 C1R C1S C1orf21 C2CD4C C3 C3orf80 C4A C4B C4BPA C4BPB C6 C8A C8B CA1 CA10 CA2 CA3 CA4 CA8 CAB39 CABP1 CACHD1 CACNA1A CACNA1D CACNG3 CACNG8 CADM2 CADM3 CADPS2 CALB2 CALCOCO1 CALCOCO2 CAMK1G CAMK2G CAMK2N2 CAMK4 CAMKK2 CAMSAP1 CAP2 CAPG CAPN2 CAPN7 CAPS CARMIL1 CARMIL3 CARTPT CASD1 CASKIN1 CBARP CBFB CBLN4 CBX5 CBX6 CC2D1A CCDC177 CCDC3 CCDC50 CCDC51 CCDC6 CCDC85B CCDC85C CCDC88B CCKBR CCN1 CCN2 CCND3 CCNYL1 CCP110 CCSER1 CD109 CD151 CD44 CD46 CD47 CD5L CDC42BPA CDC50A CDH10 CDH11 CDH18 CDK5RAP2 CDK7 CDKN1C CEMIP2 CEND1 CEP112 CEP128 CEP170B CEP350 CEP63 CFD CFH CFHR1 CFI CGGBP1 CGNL1 CHADL CHCHD4 CHCHD6 CHD3 CHGB CHML CHPF2 CHRD CHRM3 CHRM4 CHST6 CHTF8 CIB1 CISD2 CIT CKAP4 CKMT1A CLCN3 CLCN6 CLCN7 CLDN10 CLIC1 CLIC4 CLIP3 CLNS1A CLSTN2 CLU CNTN1 CNTNAP4 CNTNAP5 COA6 COG8 COL25A1 COLEC12 COPA COPB2 COPG2 COQ8A CORO1A CORO1C CORO2A CORO6 COTL1 CPLX2 CPM CPNE3 CPNE5 CPNE6 CPNE8 CPNE9 CPPED1 CPQ CPT1A CRACDL CRELD1 CRH CRHBP CRIM1 CRLF1 CRTAC1 CRYL1 CS CSK CSMD2 CSMD3 CSNK1D CSNK1E CSNK1G2 CSNK2A1 CSPG5 CSPP1 CSRP1 CTDSPL CTHRC1 CTNNAL1 CTSB CTSC CTSS CTTN CUTC CYB5B CYB5R2 CYBA CYBB CYCS CYGB CYP20A1 CYP46A1 CYRIA CYRIB CYTH2 DAB2 DAGLB DBI DBT DCAF5 DCTD DDAH2 DDHD1 DDO DDR2 DDX1 DDX42 DECR2 DEF6 DEK DENND5B DERA DGKB DGKG DGKH DGKI DHPS DHRS13 DHX32 DLAT DLD DLG3 DLG4 DLGAP1 DLGAP2 DLGAP4 DMAC2L DMTN DMXL1 DNAAF5 DNAJA1 DNAJB4 DNAJB6 DNAJC12 DNAJC2 DNAJC5 DNAJC6 DNAJC9 DNAL1 DNAL4 DNM1L DNPEP DOC2B DOCK10 DOCK2 DOCK4 DOCK5 DOCK8 DOK1 DPCD DPH1 DPM1 DPP6 DPYD DPYSL4 DRC4 DSCAML1 DST DSTYK DTD2 DUS1L DUS2 DYNC1I2 DYNC1LI1 ECE1 ECHS1 ECM1 EDC3 EEF1A1 EEF1A2 EEF1AKMT1 EEPD1 EFNB3 EFR3A EFR3B EID2B EIF2B3 EIF2S2 EIF3C EIF3E EIF3F EIF3L EIF4A1 EIF4A2 EIF4EBP1 ELAVL2 ELK1 ELMO1 ELMOD1 ELP3 EMC8 EMILIN1 EMILIN3 EML4 EML6 EMX1 ENC1 ENTPD1 ENTPD2 EPB41L3 EPB42 EPHA4 EPHB4 EPHB6 EPN1 EPS15L1 EPS8L2 ERBIN ERCC1 ERCC4 ERLEC1 ERLIN2 ETF1 ETHE1 EVA1C EVI5L EVL EXTL3 EZR F10 F11R F2 F9 FA2H FAAH FAAP100 FABP1 FABP5 FABP7 FAM114A1 FAM124A FAM161A FAM162B FAM184A FAM219A FAM50A FAM50B FAM78B FARP2 FARSA FARSB FAT1 FBLN2 FBP1 FBXO21 FBXO3 FBXW9 FCHSD2 FDX2 FEM1C FERMT3 FGF1 FGF2 FGGY FGL2 FHIP2A FHL1 FHOD3 FLNB FLNC FLT1 FMN2 FMNL3 FNTA FNTB FOCAD FOXK1 FOXO1 FOXRED1 FPGT FRRS1L FRYL FRZB FXR2 FXYD6 FZD1 GAB1 GAB2 GABARAPL1 GABPA GABRA1 GABRA2 GABRB1 GABRB2 GABRB3 GABRG2 GAD2 GAK GALE GALNT11 GALNT7 GAN GANAB GAP43 GAPDH GARNL3 GAS2 GAS7 GASK1B GBE1 GBP4 GCLM GDAP2 GDF10 GFAP GFRA2 GFUS GGA3 GGPS1 GGT7 GID4 GIT2 GJB1 GK GLB1 GLCCI1 GLO1 GLRX GLS2 GLUD2 GMFG GMIP GMPR GNAI1 GNB5 GNG12 GNG13 GNG3 GOLGA1 GOLGA7B GOLPH3L GPALPP1 GPC5 GPD1 GPD1L GPHRA GPI GPN3 GPNMB GPR158 GPT GPX3 GRAMD1A GRAMD4 GRIA2 GRIA3 GRIA4 GRIK3 GRIN2A GRIN3A GRK2 GRK6 GRM1 GRM8 GSDME GSN GSPT1 GSTP1 GTF2IRD2 GYG2 GYS1 HADHA HAPLN2 HAT1 HBA1 HBB HBD HBZ HCN1 HDAC5 HDAC9 HDGF HDHD3 HEATR3 HEBP1 HEBP2 HECTD2 HECW1 HERC2 HEXB HGF HIVEP3 HK1 HKDC1 HLA-C HLA-DRA HMCES HMGB1 HNMT HNRNPF HOMER1 HOOK2 HOPX HPCA HPGDS HPS1 HRG HS2ST1 HS6ST3 HSP90B1 HSPA14 HSPB1 HSPB2 HSPB6 HSPB8 HTR2A HTRA1 HVCN1 IBA57 ICA1 ICA1L ICAM1 IDH1 IDH3B IDH3G IFI35 IFNGR1 IFT140 IGBP1 IGFBP5 IGLON5 IGSF3 IGSF8 IGSF9B IKBKB IL17RB IL1RAPL1 ILDR2 IMMT INPP5A IPCEF1 IPO9 IQGAP1 IQGAP2 IQSEC3 IRAG2 IRAK4 IRF2BPL IRF9 IRGQ IRS1 ISOC1 ISYNA1 ITGA2B ITGA3 ITGA5 ITGA7 ITGAL ITGAV ITGAX ITGB1 ITGB2 ITGB3 ITGB5 ITIH1 ITIH2 ITIH4 ITM2C ITPK1 ITPKA ITPKB ITPRID2 JAKMIP1 JAKMIP2 JAKMIP3 JCAD JMJD6 JMY JUN JUND KALRN KAZN KBTBD11 KCNB1 KCNB2 KCNH1 KCNH5 KCNH7 KCNIP4 KCNJ10 KCNJ4 KCNMA1 KCTD12 KCTD13 KCTD6 KCTD7 KCTD9 KDM8 KHDRBS1 KIAA0232 KIAA0319L KIAA0513 KIAA0753 KIAA1549 KIAA1549L KIF13B KIF5C KIFC2 KIFC3 KIRREL3 KLHL3 KLHL32 KLHL41 KNDC1 KRI1 KRT222 KSR1 KXD1 LAIR1 LAMA1 LAMA2 LAMP1 LARP1B LARP4B LCMT1 LCN2 LCP1 LETM1 LGALS1 LGALS9 LGALS9C LHPP LINGO1 LINGO2 LIPA LMBRD2 LMNA LMO7 LMTK1 LMTK2 LMTK3 LPAR1 LPCAT2 LPIN1 LPL LRFN1 LRFN5 LRP1 LRP11 LRP1B LRP3 LRP4 LRPPRC LRRC4B LRRC75A LRRC8C LRRFIP2 LRRTM3 LRRTM4 LRTM2 LSG1 LSM1 LSP1 LTA4H LUC7L LUC7L3 LURAP1 LYRM9 LYSMD1 LZIC LZTS1 LZTS3 MACF1 MADD MAEA MAGEE1 MALT1 MAOB MAP2 MAP2K3 MAP2K6 MAP3K10 MAP3K13 MAP3K6 MAP3K7 MAP4K4 MAPK1 MAPK11 MAPK8IP3 MAPT MARK1 MASP1 MATK MATN2 MBIP MCTP1 MCU MCUB MDC1 MDGA1 MDGA2 MDH2 MDK MDN1 MED12 MEGF8 MEGF9 MET MEX3D MFF MFHAS1 MGARP MGST3 MID1IP1 MIGA1 MIMS1 MIMS2 MINDY1 MITD1 MLIP MNS1 MOB3A MOB3C MON1A MOSPD2 MPST MRE11 MRPS17 MRPS2 MSH6 MSL2 MSN MT-ATP8 MT-CO2 MT-ND4 MT-ND5 MT1A MT1F MT1G MT1H MT1X MTAP MTCL1 MTMR10 MTOR MTPAP MTRR MTX1 MXD3 MYH10 MYH7B MYO1E MYO7A MYO9A MYO9B N4BP2 N4BP3 NAA16 NAGK NAP1L2 NARS2 NBAS NBL1 NCALD NCBP2AS2 NCDN NCK2 NCKAP1L NCKIPSD NCOA2 NCOA4 NDE1 NDOR1 NDP NDRG4 NDUFA10 NDUFA13 NDUFA2 NDUFA6 NDUFA7 NDUFAF4 NDUFB11 NDUFB2 NDUFB3 NDUFB4 NDUFB6 NDUFB7 NDUFB8 NDUFB9 NDUFC1 NDUFC2 NDUFS1 NDUFS2 NDUFS3 NDUFS4 NDUFS6 NDUFS7 NDUFS8 NDUFV1 NECAB1 NECAP1 NECTIN1 NECTIN3 NEFH NEFL NEFM NEK6 NEK7 NELL2 NEU3 NF1 NFASC NFAT5 NFKB1 NFKB2 NFS1 NGEF NHEJ1 NHLRC2 NHSL3 NKAP NLGN1 NLGN4Y NME7 NMNAT1 NNT NOB1 NOCT NOL11 NOSIP NPAS3 NPC2 NPEPPS NPLOC4 NPR2 NPTX2 NPTXR NRAS NRBF2 NRCAM NRIP1 NRIP2 NRN1 NSD3 NSMF NT5C1A NT5C2 NT5DC3 NTM NTN1 NTN3 NTNG1 NUAK1 NUDT2 NUDT3 NUMB NUMBL NUP43 NUTF2 NWD2 NXPH1 OCRL ODF2 OGA OGDHL OGFR OLFM1 OLFM2 OLFM3 OLFML3 OPA3 OPCML OR1M1 ORC4 OSBPL7 OSTM1 OXR1 P4HTM PAAF1 PACSIN1 PACSIN2 PADI2 PAFAH1B3 PAK3 PALLD PALM PALM3 PAM16 PAN2 PANK2 PANX1 PAPOLA PAPOLG PAQR8 PARP1 PARVA PARVG PATJ PATL1 PAXX PBLD PBXIP1 PCBP1 PCDH1 PCDH18 PCDH8 PCDHAC2 PCDHGC5 PCIF1 PCLO PCM1 PCOLCE PCSK1 PCYOX1L PCYT1B PDE4A PDE4DIP PDE5A PDGFRB PDHA1 PDHX PDK1 PDK2 PDK3 PDPR PDS5A PDS5B PDYN PDZD2 PECAM1 PEG10 PEX12 PEX13 PEX14 PEX2 PFDN2 PFKM PGAM5 PGGT1B PGLS PGM3 PGS1 PHB1 PHF10 PHF24 PHF6 PHGDH PHLPP1 PHRF1 PHYHD1 PI16 PI4K2A PI4KB PIANP PICK1 PIGG PIK3CB PILRA PIP4K2B PIP4P2 PIP5K1C PITPNM1 PJA2 PKN2 PLAUR PLBD2 PLCB1 PLCB4 PLCD1 PLCD3 PLCL2 PLCXD2 PLD1 PLEC PLEKHA6 PLEKHD1 PLEKHG5 PLEKHM2 PLEKHM3 PLGRKT PLIN3 PLPPR2 PLSCR4 PLXDC2 PLXNA1 PLXNA3 PLXNA4 PLXNB1 PMF1 PMS2 PNKD PNMA6A PNPT1 POGZ POLR3C POLR3F PON1 PPBP PPCDC PPCS PPFIBP2 PPIA PPIP5K1 PPL PPOX PPP1R12A PPP1R13L PPP1R14C PPP1R16B PPP1R3F PPP1R7 PPP1R9B PPP2CA PPP2R5A PPP2R5B PPP6R2 PRAG1 PRAM1 PRDX1 PRDX2 PRDX5 PRDX6 PREPL PRKAB2 PRKAG2 PRKAR1A PRKCE PRKCI PRKCZ PRKG1 PRKG2 PRMT3 PRMT8 PROS1 PRPF38B PRPH PRR36 PRRT1 PRRT2 PRRT3 PRUNE2 PRXL2A PSD2 PSMA2 PSMA3 PSMA4 PSMA5 PSMA6 PSMA7 PSMB10 PSMB2 PSMB5 PSMB6 PSMB7 PSMC3 PSMD1 PSMD6 PSMD8 PSMD9 PSTK PTER PTGES2 PTGFRN PTGR1 PTK2B PTMA PTN PTPN1 PTPN11 PTPN3 PTPN5 PTPN6 PTPRC PTPRF PURG PUS1 PWP1 PXDC1 PXN PYCARD PYCR2 PYGL QDPR QKI QPRT R3HDM1 R3HDM2 RAB11FIP2 RAB15 RAB26 RAB27A RAB29 RAB31 RAB34 RAB3A RAB3D RAB6B RAB9A RABL2A RAD50 RAI1 RAI14 RANGAP1 RAP2A RAPGEF1 RAPGEF2 RAPGEF4 RASA1 RASA2 RASAL2 RASGRF1 RASGRP2 RASSF8 RBBP9 RBKS RBM5 RBMS3 RBPJ RCBTB2 RCHY1 RCN1 RDX RECK REEP3 RENBP RFC4 RGCC RGS3 RGS4 RGS6 RGS7 RHBDL3 RHOF RHOU RIC1 RICTOR RIMBP2 RIMS1 RIPOR2 RLIG1 RND2 RNF126 RNF13 RNF14 RNF141 RNF216 RNF220 RNPEP RO60 RPE RPH3A RPN2 RPS27A RPS6KA1 RPS6KA2 RPS6KA3 RPS6KA5 RRBP1 RRM1 RTCB RTL8A RTN1 RTN4 RUNDC1 S100A1 S100A11 S100A12 S100A2 S100A4 S100A6 SAA4 SACS SAMD14 SAMD4A SAMD4B SAMM50 SASH3 SATB2 SBDS SCAI SCAMP1 SCARA3 SCARB1 SCARF1 SCIN SCN1B SCN9A SCYL2 SDC2 SDHA SDHB SDHC SDS SEC14L2 SEC14L5 SEC24C SEL1L SELENOM SELENOP SEMA3C SEMA4A SEMA4D SEMA6B SEMA6D SEPTIN5 SEPTIN7 SERAC1 SERPINA4 SERPIND1 SERPINE2 SERPINF1 SESN1 SESN2 SETD2 SETD3 SETD7 SFRP1 SFSWAP SFXN1 SFXN3 SGCB SGCD SGIP1 SGPL1 SGSM2 SH2D3C SH3BGR SH3BP1 SH3PXD2B SH3RF1 SHANK2 SHANK3 SHC1 SHC3 SHD SHISA6 SHISA7 SHROOM1 SHTN1 SIDT2 SIK3 SIN3A SIPA1L1 SIPA1L2 SIRPA SIRT3 SLC16A3 SLC1A2 SLC20A2 SLC22A23 SLC25A10 SLC25A11 SLC25A12 SLC25A14 SLC25A20 SLC25A22 SLC25A27 SLC25A29 SLC25A36 SLC25A4 SLC25A46 SLC25A53 SLC2A3 SLC30A1 SLC30A3 SLC33A1 SLC38A2 SLC38A3 SLC38A7 SLC39A10 SLC39A12 SLC43A2 SLC45A4 SLC4A1 SLC4A10 SLC4A2 SLC4A3 SLC4A7 SLC4A8 SLC5A3 SLC6A12 SLC6A15 SLC6A9 SLC7A11 SLC7A2 SLC8A3 SLCO1A2 SLCO2A1 SLCO3A1 SLIT1 SLIT2 SLIT3 SLMAP SMAD4 SMAP2 SMARCD3 SMC1A SMC3 SMIM1 SMOC1 SMPD3 SMYD5 SNAP23 SNAP25 SNAPC5 SNX10 SNX32 SOBP SOD1 SOD3 SORCS1 SORCS3 SORD SOWAHB SOX6 SP1 SPAG1 SPAST SPATA2 SPECC1 SPECC1L SPINDOC SPOCK2 SPOCK3 SPON1 SPRED3 SPTA1 SPTBN1 SQSTM1 SRA1 SRFBP1 SRPX SRR STAB1 STAG1 STAG2 STAM STARD9 STAT1 STAT2 STAT4 STEAP3 STIM2 STIP1 STK10 STK33 STK38L STMN3 STRADA STRIP2 STT3A STX16 STX17 STX1A STX1B STXBP1 STXBP5L SUCLA2 SUCLG1 SUGT1 SULF2 SUPT16H SV2A SWAP70 SYNGAP1 SYNGR1 SYNGR2 SYNM SYNPO SYP SYT1 SYT10 SYT12 SYT13 SYT3 SYT6 SYT7 TAF12 TAFA5 TAGLN TAGLN3 TAMALIN TANC1 TAOK1 TAOK2 TBC1D10B TBC1D17 TBC1D20 TBC1D2B TBC1D4 TBCB TBK1 TBPL1 TCAF1 TCEA1 TCF12 TCF25 TCHP TCP11L1 TDRD7 TDRKH TECPR1 TECPR2 TEF TELO2 TENM2 TESK1 TESK2 TESPA1 TGFB2 TGFBI THBS1 THY1 TIA1 TIMM13 TIMM8A TIMP2 TIPE2 TJAP1 TJP2 TKT TLR2 TMCC3 TMEFF2 TMEM121B TMEM126B TMEM131 TMEM132D TMEM132E TMEM135 TMEM163 TMEM179B TMEM192 TMEM222 TMEM230 TMEM237 TMEM245 TMEM38A TMEM41A TMEM65 TMEM67 TMEM9 TMOD1 TMT1B TMX3 TNC TNIK TNPO1 TNR TOM1L2 TOMM34 TOP3B TOR1AIP1 TOR1AIP2 TP53RK TPD52L2 TPMT TPPP TPPP3 TRAF4 TRAK1 TRAM1 TRIAP1 TRIL TRIM14 TRIM22 TRIM25 TRIM32 TRIM36 TRIM65 TRIM9 TRIP10 TRMT11 TRNT1 TRUB1 TSC22D2 TSG101 TSGA10 TSPAN7 TSPAN8 TTBK1 TTC3 TTC39A TTL TTPAL TTYH1 TUBA1A TUBA1B TUBA1C TUBA3C TUBA4A TUBA8 TUBGCP3 TULP4 TXLNB TXNDC12 UBA6 UBE2A UBE2V1 UBE2V2 UBE3A UBE3D UBQLN2 UBR2 UBR4 UBXN6 UBXN7 UGP2 UGT8 ULK1 UNC13A UNC13C UNC13D UNC5A UNC5B UNK UPF2 UPF3B UPP1 UQCRB UQCRFS1 UQCRH USF1 USP13 USP24 USP25 USP36 USP4 USP5 USP54 USP7 USP9X UTP14A VAMP7 VASP VAT1 VAT1L VAV2 VDAC1 VDAC3 VGF VIM VPS13D VPS29 VPS35 VPS37B VPS45 VPS51 VSTM2B VWA5A VWA7 WDR26 WDR55 WDR81 WFS1 WLS WSB2 XPO7 YBX1 YJU2B YPEL5 ZBED1 ZBTB20 ZBTB47 ZC3H15 ZDHHC18 ZDHHC5 ZDHHC6 ZFAND2B ZKSCAN8 ZNF143 ZNF185 ZNF428 ZNF609 ZNF622 ZNF638 ZNF704 ZNG1A ZNG1B ZNRD2 ZNRF1 ZPR1 ZYG11B ZZEF1
